Paper: PMC7782310
Source: Rummagene, which extracts columns of genes from supplementary tables. Genes are given as human symbols even where the study used another organism, and not in the table's order.

Column: TMDN_5_1805372.nxml--Gene
Caption: transfer RNA genes (tRNA), 2 ribosomal RNA genes (rRNA) and 1 control regions (CR) (**Table 1**)  Mitochondrial genome characteristics of the Geoemyda spengleriStopATGATAGTGCCT
Genes (13): MT-ATP8 MT-CO1 MT-ND6 MT-CO3 MT-ND2 MT-CYB MT-ND3 MT-ND4L MT-ND4 MT-ND5 MT-CO2 MT-ATP6 MT-ND1
